Gene lists read by software from the paper's tables and supplementary files (Rummagene). Names were converted to human gene symbols, whatever the organism studied; row order is not kept.

Genes (14): ARHGEF12, CDC42, CDKN1A, CREB1, FOS, MAPK1, MAPK8, MAPRE1, MTOR, NUP43, PIK3R1, PSMA6, PSMD6, YWHAZ
Column: mmr-16-04-3799.nxml--Symbol
Caption: with a degree >10 were identified and filled with red in the PPI network (**Table II**)  A total of 14 hub genes with a degree of >10 in the protein-protein interaction networkCDC42MAPK1MAPK8CDKN1ACREB1PIK3R1FOSMAPRE1PSMA6ARHGEF12PSMD6NUP43YWHAZMTOR

Paper: PMC5646957
